Gene lists read by software from the paper's tables and supplementary files (Rummagene). Names were converted to human gene symbols, whatever the organism studied; row order is not kept.

Genes (9): BTLA, CD38, FCRL2, FCRL5, MILR1, SEMA4A, SIGLEC5, SLAMF7, TNFRSF8
Column: mainBLOOD608.nxml-Table_1-Gene

Genes (9): APC2, APOB, BRCA2, DNAH14, DOCK8, ELF1, EYS, IRAK3, LRP10
Column: bloodBLD2021015161-suppl4.pdf-1-Gene

Genes (28): ABCC1, ABCC4, ADAM10, ADAM17, ADGRG5, ADRB2, APH1B, ATP11B, ATP13A1, ATRN, BTC, BTLA, C19orf38, CALHM6, CCR1, CD163, CD19, CD1D, CD320, CD38, CD40, CD48, CD53, CD63, CD79A, CD79B, CD86, CD96
Column: bloodBLD2021015161-suppl4.pdf-3-Gene

Genes (28): CELSR2, CEMIP2, CLEC12A, CLEC5A, CLEC7A, CSF2RB, CTNS, CXCL16, CXCR1, CXCR2, CYBB, CYSLTR1, DAG1, EFNA4, ELFN1, EMB, EVI2B, FCRL2, FCRL5, FCRLA, GPR55, ICAM2, ICAM3, IFNAR1, IFNAR2, IFNGR1, IFNLR1, IGSF6
Column: bloodBLD2021015161-suppl4.pdf-3-Unnamed_1

Genes (28): IL10RA, IL10RB, IL12RB1, IL13RA1, IL21R, IL27RA, IL2RG, IL6R, IL6ST, INSR, ITGA2B, ITGA4, ITGA6, ITGB3, ITGB7, ITM2A, KCNA3, LAG3, LAX1, LILRB1, LILRB4, LRP10, LRP6, LRRC8A, LRRC8D, LTB4R, LTK, LY9
Column: bloodBLD2021015161-suppl4.pdf-3-Unnamed_3

Genes (28): MICA, MILR1, MRC1, MUC3A, NEO1, NRG3, OPRL1, P2RX1, P2RY10, PACC1, PCDH12, PDCD1, PIK3IP1, PLXNA3, PLXNC1, PRSS21, RELT, RGMB, RXYLT1, S1PR4, SEMA4A, SERINC3, SIGLEC1, SIGLEC12, SIGLEC5, SLAMF1, SLAMF7, SLC10A7
Column: bloodBLD2021015161-suppl4.pdf-3-Unnamed_5

Genes (28): CDC50A, SLC26A6, SLC30A1, SLC38A1, SLC40A1, SLC5A3, SLC5A6, SLCO3A1, SLCO5A1, SMPDL3B, STAB2, TENM3, TEX101, TFRC, TGFBR2, THSD1, TIMD4, TLR9, TMEM117, TMEM154, TMEM156, TNFRSF10A, TNFRSF10C, TNFRSF10D, TNFRSF13C, TNFRSF17, TNFRSF18, TNFRSF25
Column: bloodBLD2021015161-suppl4.pdf-3-Unnamed_7

Genes (7): TNFRSF8, TSHR, TSPAN5, ULBP3, UTS2R, VNN2, VOPP1
Column: bloodBLD2021015161-suppl4.pdf-3-Unnamed_9

Genes (6): ABCC4, ADAM10, ADAM17, ADGRG5, ADRB2, APH1B
Column: bloodBLD2021015161-suppl4.pdf-4-ABCC1

Genes (6): CEMIP2, CLEC12A, CLEC5A, CLEC7A, CSF2RB, CTNS
Column: bloodBLD2021015161-suppl4.pdf-4-CELSR2

Genes (6): IL10RB, IL12RB1, IL13RA1, IL21R, IL27RA, IL2RG
Column: bloodBLD2021015161-suppl4.pdf-4-IL10RA

Genes (6): MILR1, MRC1, MUC3A, NEO1, NRG3, OPRL1
Column: bloodBLD2021015161-suppl4.pdf-4-MICA

Genes (6): SLC30A1, SLC38A1, SLC40A1, SLC5A3, SLC5A6, SLCO3A1
Column: bloodBLD2021015161-suppl4.pdf-4-SLC26A6

Genes (6): TSHR, TSPAN5, ULBP3, UTS2R, VNN2, VOPP1
Column: bloodBLD2021015161-suppl4.pdf-4-TNFRSF8

Genes (11): CCR7, CD14, CD19, CD34, CD38, CD4, CEACAM8, IL7R, LAMP1, SDC1, SEMA4A
Column: bloodBLD2021015161-suppl4.pdf-6-Antibody

Paper: PMC11022854
